Paper: PMC11953285
Source: Rummagene, which extracts columns of genes from supplementary tables. Genes are given as human symbols even where the study used another organism, and not in the table's order.

Column: 41698_2025_871_MOESM4_ESM.xlsx-Sheet1-symbol
Genes (172): ABI2 ACTB ACVR1B ACVR2A ADGRG6 ADH1B AFF4 ALB ALG10 APC ARHGAP35 ARID1A ARID2 ATM ATRX AXIN1 B2M BAP1 BCL2 BCL6 BCL7A BHMT BIRC3 BORCS8-MEF2B BRAF BRINP2 BTG1 BTG2 CARD11 CASP8 CBFB CCND3 CDH1 CDKN1A CDKN1B CDKN2A CHRNB2 CIITA COL4A2 CREBBP CTNNB1 DAXX DDR2 DDX3X DMD DNMT1 DTX1 DUSP2 DUSP22 DYNLL1 EBF1 EGFR ELF3 EPHA2 EYS EZH2 FBXO11 FBXW7 FGA FLG FOXA1 FOXO1 GATA3 GLYR1 GNAI2 GNAS H1-2 H1-4 H2BC17 H3-3A H4C4 HDAC1 HMCN1 HRAS ID3 IDH1 IFI16 IFI44L IGLL5 IQGAP1 IRF1 IRF4 ITPKB KANSL1 KDM6A KEAP1 KLHL21 KLHL6 KMT2C KMT2D KRAS LAMB1 LEPROTL1 LPP LRP12 LTB MAP2K4 MAP3K1 MAP3K13 MEF2B MEN1 MTG2 MYC MYD88 NFE2L2 NOL9 NOTCH1 NRAS OR10G8 OR2T34 OR5F1 OR5T3 OR5W2 OR7A10 OSBPL10 P2RY8 PAX5 PBRM1 PCF11 PDE4DIP PDPR PIK3CA PIK3R1 PIM1 PLEKHS1 POTEE POTEJ PRKCD PROS1 PTCH1 PTDSS1 PTEN RB1 RBM10 RFTN1 RHOH RNF43 RPL13A RPS6KA3 RRAGC SEL1L3 SENP2 SERPINA9 SETD2 SF3B1 SGK1 SMAD4 SMARCA4 SOCS1 SPOP SRPRB ST6GAL1 STAT3 STAT6 TBC1D12 TBL1XR1 TBX3 TERT TGFBR2 TMSB4X TNFRSF14 TOR4A TP53 TPTE TRIM49C VHL WDR74 XBP1 ZFP36L2 ZNF595 ZNF608 ZSCAN5B
